Paper: PMC12321559
Gene lists read by software from the paper's tables and supplementary files (Rummagene). Names were converted to human gene symbols, whatever the organism studied; row order is not kept.

Column: Table_1.docx-0-Table_S1_List_of_abbreviations_used_in_this_study
Genes (7): BEAN1, NOP56, NOTCH2NLC, RAN, RFC1, TK2, TWNK
